Paper: PMC5074557
Gene lists read by software from the paper's tables and supplementary files (Rummagene). Names were converted to human gene symbols, whatever the organism studied; row order is not kept.

Column: v1.xml-Table_II-Gene
Genes (5): GAPDH IL6 PTGER1 PTGER3 PTGER4
